Paper: PMC7720039 (part 4 of 5)
Source: Rummagene, which extracts columns of genes from supplementary tables. Genes are given as human symbols even where the study used another organism, and not in the table's order.

Column: 13045_2020_1013_MOESM4_ESM.xlsx-Normal_90__Count-Protein_Group
Caption: Our data demonstrated that 3267 and 2**4**  Additional file 4: Table S3. Housekeeping proteins identified from tumor and normal samples related to Fig. 2 and Figure S2
Genes (2376): TPM2, PRPF6, ABCA8, BOLA2, ACTBL2, NME3, CTNND1, CST3, NSDHL, GIMAP4, RAB8A, GTPBP1, SNCA, LTBP1, PSMD13, GLB1, MAP1S, MLEC, PTGES3, MAT2B, OLFML1, SNU13, NRP1, LSM8, ACADM, RAB5B, ALDH2, LCN2, SLC25A5, ARPC4, DPP7, BUB1B, SRPRB, AFG3L2, CCAR2, CHMP4B, CISD2, SART3, EHD2, EPB41, VAPA, SDCBP, DERA, SERBP1, ABLIM1, PCBP1, YWHAZ, TBCA, NDUFA5, MCM3, PRCP, SQOR, CTNNA1, PLCD1, HDGF, BCAS2, CHP1, NDUFB9, VIM, DNAJC8, CLTB, PDHA1, ARFGEF2, TECR, MAP7D1, ST13, PURB, DDX39B, OSBP, MYO15B, NDUFA2, RNH1, PIN1, UBE2M, HSPB6, AEBP1, FILIP1, COL15A1, PRDX5, ATP5MK, BDH2, DDX39A, RPS14, TFAM, LAMA4, COMT, ATL3, MMP2, PRPSAP1, CLTCL1, DLG1, SPCS2, IDH1, HLA-DRB1, ALDH1B1, FTO, RPL4, RPS3A, ADH1B, SUN2, SGTA, NAPRT, HNRNPA2B1, NDUFA9, PSMA3, GUCY1A2, TRAP1, TXNL4A, PPP6C, VCL, ME1, EPHX2, BLVRA, STOM, FKBP5, IMPDH2, KHSRP, CHCHD2, PMVK, PTPN1, PSMD6, ATMIN, COPB1, EIF2B1, MYH11, TSPO, RPL22, CHMP2B, HARS1, CCT7, HMBS, RABL3, UBXN4, FUS, MTX2, GRN, NASP, DYNLL2, FGG, CNPY2, MDH2, RPL23, SAMHD1, DTD1, POTEI, CRYAB, CNN2, ATP1B3, POLD1, SUCLG2, ANPEP, YAP1, HPCAL1, SPTA1, MYO18A, RPS15, DBT, FKBP9, SOD3, RTCA, DPYSL3, GGH, PFKL, TMED2, ATOX1, IST1, DEK, SLC25A12, NACAD, PRG2, PGK1, CBR1, GPX1, LAMTOR1, BANF1, PRKCSH, PC, GNAI2, RPS6KA3, XRCC5, S100A9, UQCRC1, UBE2V2, CMPK1, PMM2, NID1, PFDN2, FAM162A, LZTS1, TPP1, TMX3, GMPS, PSMD12, SNCG, PTGR1, ARHGAP1, CKAP4, SLC25A11, CALR, RPS16, MGAT2, PSMA2, ALDH6A1, ME2, ERP44, RPL35, SOD1, TRAPPC3, RPSA, ENO1, ATP1B1, YES1, HPX, TOP1, SUB1, RAP2A, PGRMC2, LAMP2, UBQLN1, TPPP, APOL1, PRKAR2B, TAGLN, RPL23A, CYB5B, LRBA, DYSF, RPS4X, H1-0, EIF3G, SPTAN1, DDX18, TUBB4B, PML, MYH7B, ARPC5, ATP5F1A, WDR77, PPP2R1A, PCNP, DECR1, COMMD6, RPS25, CTSH, HNRNPF, GON7, AK3, PCBP2, ADD1, CAP2, MPI, BCAP31, IPO9, DCPH1, EEA1, ARHGEF1, PCYT2, POR, CSRP1, UGGT1, S100A8, UBE2K, CAPZB, FARP1, FGA, DDX5, EPS15, ETFA, COL1A1, SF3B5, EIF5B, QDPR, MOV10, NUP93, PDIA6, DCN, NT5C, BCKDHB, GC, APRT, DARS1, HUWE1, FAT2, DDB1, FYB1, ZC3H15, ACAA1, DCPS, HNRNPC, CAPN1, APMAP, CHCHD3, CORO1A, CLPTM1, NT5C2, NAE1, RRAS, PTER, DPYSL2, SH3GL2, HMGCL, GSTM2, SMAD2, AP1M1, TYMP, SF1, SUSD2, HMGB1, TXNL1, NDRG2, BLTP3A, NPLOC4, TIPRL, ITIH4, FLNB, COPG1, MPC2, MIF, FAM114A1, COX5B, SERPINB9, ARSA, SEC63, ACTR3, NAPG, PRPS2, FIS1, APOL2, PALM2AKAP2, PPP1CB, ARHGDIB, SDHA, SERPINF2, TCEA1, KRT4, CRKL, EPB41L2, COPG2, YWHAE, NEDD8, SERPINH1, RO60, TNPO2, EIF3H, FKBP1A, PAK2, MICU2, PAK1, ANXA4, STIP1, PHB2, FUCA1, UBA7, EIF3J, NID2, CD47, PLEKHA2, LSM2, PARK7, SF3A3, ANXA3, MACROH2A1, RPL35A, NDUFS3, DYNLL1, ATP5F1C, CAPN2, EIF3C, RBM8A, APOD, DIABLO, RPL13A, NAA10, GPRIN1, SNX9, ALDH3A2, KCTD12, SRP9, CYB5R3, USP7, CNDP2, PA2G4, BTF3, LANCL1, ERP29, CAVIN3, SHC1, TKFC, MAGED2, DNPH1, PITPNB, TUBA1B, RPL19, NME2, MYH10, SELENOP, CYB5A, C5, TOMM70, CD2AP, TUBA1C, CPN2, TBCB, CCDC171, CZIB, ERBIN, NDUFA7, ALDOA, TRA2B, EIF2AK2, ANP32B, AKR1C1, APEX1, BRME1, GLUD1, TOMM22, FUBP3, PSMB8, RPL18, ZYX, COQ9, FBLN5, RBM39, SUCLA2, UBA5, SNRNP200, APOH, GABBR2, CYB5R1, RPLP0, SAFB2, GATD1, SMC2, EIF2S3, C9, STXBP3, SLC25A1, LAMA2, ISOC1, PABPC4, NAGK, KPNA4, SPATA7, CTSC, TKT, MYO1B, SYNE1, COX17, PALLD, SLC25A24, DBNL, ABI1, RPL17, RRAGC, AAAS, FASN, MARCKS, PARVA, SEC24C, BTF3L4, CLIP2, PIP4K2A, ACTR1B, DPY30, PSMB7, SELENOF, TLN2, TIPE3, ARL3, VDAC2, NIPSNAP2, OAT, KDSR, ARF4, HADHB, RPL12, PREB, HLA-B, RUFY1, PLPBP, ACAD8, CHMP3, FYCO1, PLEK, ATP2A2, RAC1, HIBADH, HNRNPD, HDHD2, CTSL, SCARB2, FN3K, SORD, CYFIP1, DOCK5, LUC7L2, CRYZ, GGT5, BZW1, IGF2R, SSR1, ARHGEF7, CTR9, WFS1, STIM1, HSPA4L, DCTN3, SLC25A6, MAP4, AIMP1, PDLIM3, DDX24, RPA3, EIF4A3, ACOT1, PDCD6IP, TUBB3, ASPDH, GGCT, RAP1B, CDC42EP4, COL4A2, MGST3, GDPD5, TNFSF9, METAP1, SAA4, KARS1, GPD1L, PHB1, VWA5A, DDI2, TTC21A, SERPINA3, ABHD10, GSS, SPTB, TGM2, ARPC1A, PLAA, RPL21, PPP1CA, CARS1, RPL27A, TXNRD2, TES, COL12A1, HSPA2, GOLGB1, CCT4, HMOX2, PDCD10, SEPHS1, PSMA1, ALDH1L1, PCNA, MYL9, RPL32, ORM1, LHPP, FMNL2, TSPAN14, EIF1AY, AARS1, ATP1A2, MAVS, HNRNPM, PCYT1A, UCHL3, PSMD5, ACAT1, ACSS2, S100A13, HSPA5, RPL8, TMPO, EEF1A1, APOO, KNG1, MAFF, PYGL, HNRNPL, CLASP1, ETHE1, AP1B1, AAMDC, CTSB, S100A11, SAR1B, API5, ILF3, HEBP2, SEC24D, MTCH2, FABP3, COPZ1, PSPC1, EIF5, CAPZA2, MAPRE1, RPL37A, EIF3A, RHOU, ATP6V0D1, PGAM1, GNAS, ANXA2, VPS29, ACTA2, SUPT16H, NDUFA12, SFPQ, PRDX1, CDC5L, RPS13, PARP1, CALML3, XPNPEP2, CNN3, NUCKS1, PDHX, ITIH2, TAGLN3, ITIH1, SLIRP, PSMA4, ANP32E, SEC22B, MCTS1, ATP2B3, DERL1, PACSIN2, SNTB1, GOT1, SFXN1, AHNAK, DCTN2, COL5A2, TIMM9, GYS1, HSD17B4, SAE1, TARDBP, HNRNPH1, ACTL6A, SBDS, POSTN, NOP56, PSMB5, NCLN, GLG1, MYO6, NQO2, IFI30, TNS1, EWSR1, CAD, ACSL1, SNRPB, ATP5PO, ITPR1, COASY, COL6A1, LANCL2, CUL4A, RCC1, CAPRIN1, LGMN, RPS20, ALDH16A1, GSTM3, HDAC1, OGDH, DIAPH1, PSME1, CLIC2, LIN7A, SH3GL1, APOA1, CD59, PBDC1, EIF4E, ATP5MG, EMC1, HBE1, SPARC, RPS3, AARSD1, PDXK, FAHD1, PHGDH, ZNF444, EIF4G2, PAFAH1B1, CACNA2D1, NDUFB11, RPA2, ANK1, LIN54, EPB41L3, LONP1, LTBP4, DCTN5, CORO1B, SAMM50, PPM1F, ETFDH, SERPINA6, RPE, HNRNPUL2, RBBP7, ACO1, NAP1L4, COL6A2, PABPN1, RCN2, PSIP1, COPS2, PITRM1, STK10, ATP5PF, CTSD, CAVIN2, COL22A1, ATAD3A, LUZP1, VARS1, ISYNA1, SERPIND1, PTPN23, GNG2, VPS28, INF2, ASPH, PSMB9, GNB1, ACOT13, RAD23A, NFKB1, DES, NDUFA6, HCFC1, FGB, RPL26, HGS, UFD1, TOLLIP, MACF1, SEC23A, DLST, RBM3, ITGA1, DNM2, SMC3, SF3B1, SLC25A3, UCHL1, GANAB, TTR, BLVRB, HLA-C, CFD, SNAP23, TOM1L2, GALK1, DOCK1, TPM3, HS1BP3, ATG3, RPL30, RPS23, SNX1, CPS1, SART1, RSU1, STAU1, EFHD2, CAPNS1, MAOA, VAC14, AGRN, FLNA, TPI1, GCLM, STAT1, ABCC5, PRKACA, UQCRC2, RPS9, SRP54, PSMB3, CLIP1, KHDRBS1, SNX12, TTLL12, CD9, LMAN1, CD81, ACSL6, SF3B4, ANXA6, PPP3CB, DPM1, ADPRS, EPRS1, ETF1, SCFD1, TMED4, DDX3X, VBP1, COX5A, STT3B, UBE2I, HERC4, NDUFB4, UBQLN2, HINT2, PDIA5, CHAMP1, HECTD3, FBH1, UCHL5, NAP1L1, RUVBL1, RPL7A, TGM4, COTL1, PCOLCE, FDPS, PLS3, SERPINF1, MATR3, RPL13, PCCB, PSMD3, MFAP5, TPM1, HAAO, PRKAA1, LAMB1, ARFGEF1, PDCD6, CUL3, PSMD9, SUCLG1, CSDE1, CP, ANKFY1, EIF3L, CBX3, NDUFB6, RPL10, COL14A1, TRIOBP, HNRNPA0, ACTN4, CCAR1, RAB6A, TMED9, ACTR1A, ITPA, MAPK3, PGD, CACYBP, AKR1B1, MESD, PAWR, UBXN6, PPP1R12B, DENR, EEF2, C4BPB, PPP2R2A, HOOK3, DBI, HSPG2, FN3KRP, RBP4, PRDX6, HMCN2, CLTA, PPIL1, GNS, EML2, RALB, A2M, AHCY, SYPL1, CEP112, DUSP3, AMACR, ARPC2, ILK, GPR107, SORBS2, ACTN2, GUK1, COX6B1, SNTB2, PMPCB, BAG3, ACOT9, GNAI1, ABRACL, CPNE3, ZC3H6, HEXB, SKP1, HSPA4, HRG, GNB2, TXNDC12, RNF13, PPIE, AGL, MAGOH, RAB21, CLIC4, PDLIM1, TMEM109, TMOD3, HLA-A, CUL5, SNRNP70, DAZAP1, SYNE2, TXN2, RANBP2, CPVL, UQCRH, CAMK2B, TGFB1I1, COA6, ISOC2, COL6A3, SYNM, NCOA7, HP, PDLIM5, CBR3, ACSL3, MYCBP2, RPS6, PTMA, H1-5, ERO1A, ITGA6, SH3GLB2, PCMT1, ZPR1, LAMC1, RPL24, USP6NL, ADH5, ARRB1, SENP8, ANK3, HSPB7, TTN, UQCRB, RANGAP1, DNAJB11, AMBP, DDX17, SLC25A4, TUBB6, IVD, COPA, RPS8, SAR1A, RAB7A, HEATR5B, JUP, FN1, CNBP, IGFBP7, RTRAF, PFN2, U2AF2, EIF4A1, KMT2D, NPM1, HADH, LGALS3BP, STX12, RNF40, PGM1, RAB5A, ADH1C, EIF3E, DDOST, SCRN2, ACADVL, RPL7, SRRT, PSMC6, TFCP2, SRSF1, PFDN5, LAMB2, THYN1, EIF6, GBE1, COX6C, RCN1, SON, SNRPA, STRAP, SVIL, CANX, MCCC1, SULT1A1, NSF, EML4, ALYREF, PFAS, MAP3K5, ATP5PB, NIBAN1, AFDN, B2M, PRPF31, OLA1, HPRT1, IPO5, MPRIP, UNC45A, ADD2, IDE, POTEJ, FBLN1, MACROH2A2, GFY, ALDH9A1, UBA6, GPI, NUTF2, VTN, PRKACB, MT2A, SMS, NIT2, ABHD11, FHOD1, PDCD11, EDF1, TAX1BP3, LRRFIP1, GRHPR, ACTA1, GDI2, UGDH, NAMPT, FAM120A, GET3, RPL5, RPL18A, HCLS1, MFAP4, RNPS1, COPS4, EFTUD2, MAP1B, BPNT1, PFKM, DIRAS1, STX7, COL1A2, TOR1AIP1, DNAJA1, EPHX1, SYNPO2, VPS13C, PPP1R12A, TOM1, VPS35, RBPMS, ACTR3B, PDP1, RTN4, CDC37, LSS, SACM1L, PRMT1, FLOT1, MAPRE2, VCP, THRAP3, OCIAD1, ASAH1, RACK1, SMU1, CDV3, KRT14, TPR, HNRNPUL1, OSBPL1A, PDAP1, TWF1, NIPSNAP1, CKB, GRPEL1, ADAM10, RAB13, DYNC1I2, NBEAL2, MGLL, STK24, EHD1, RPRD1B, PFDN4, ILF2, ARCN1, CISD1, PPP1R7, COPB2, ATP1A1, PLAT, GPS1, FABP4, NCAPD2, RBM25, SNRPF, LILRB3, WASHC4, RPN2, FKBP15, TRIP6, SRI, SH3GLB1, CARD11, PDIA3, TUBB2A, OXSR1, MFAP2, NUP133, HNRNPH2, NAA25, COX4I1, HSPB1, ECI2, CLEC3B, ZC3HAV1, ANG, GBF1, USP9Y, PSMB1, CCT5, PITHD1, PLD3, SET, ECHS1, NDRG3, CFB, RPL36, TUBG1, PPM1A, ERN1, AK1, UGP2, GOT2, NUP62, PON1, LIMS2, SRP72, PSMC3, EIF3B, USP5, COPS6, PPP1R12C, PPFIA3, AP1G1, UBA3, GTF2I, H3C1, GSTT2B, GCDH, GAPDH, KLC4, HSP90B1, RPS29, SLC39A10, FHL2, ATP5MF, GSTM1, GSTO1, MAPK1, PGM2, EEF1B2, UBE2L3, TIA1, MYH14, SRSF9, EFEMP1, SHMT1, MAPK14, CORO1C, BID, ELOC, FMNL1, MRGPRF, PEA15, SPR, TRIM25, PSME4, RAB9B, SNRPD3, TXN, AHCYL1, SNRPC, SURF4, TRMT112, BUB3, UQCRFS1, CYCS, NDUFV2, C1QB, LMNB1, CLINT1, NUP155, PYGB, HBB, RUVBL2, COPS5, RAB10, RPL11, DDT, JPT2, SMARCC1, NDUFS6, FCGRT, ACY1, ATP2A3, UBE2V1, EIF5A, G3BP2, UBAP2L, MCCC2, SORBS3, EDC4, AKAP12, CPT2, BSN, SPATA20, NUDCD2, RBP1, EIF2B4, SLC6A2, CCDC93, NDUFS8, RAP2B, AGT, COMMD5, NUP205, S100A4, PSMD7, YBX1, LIMA1, LEMD2, FCSK, CLU, LRRFIP2, IMMT, FTH1, GRB2, SOD2, ABCE1, RAB3GAP1, DYNLRB1, STOML2, THBS1, HADHA, PRKRA, SNX5, ZNF207, SRP68, CUL1, RPL14, COLGALT1, ITPR3, RPLP1, MTHFD1, PGM5, AP2A2, VAMP3, WARS1, OPA1, PTPA, GSTM5, CAST, TJP1, ACTN1, SERPING1, APIP, ATP5PD, LPP, AHNAK2, C1QC, SMARCC2, GRIPAP1, PSMB4, ADD3, METTL13, SRRM1, C8G, LAMTOR5, LIN7C, DLAT, ATP6V1E1, RAD23B, ACAA2, HSBP1, CPNE5, LRP1, TIMM44, SSR4, EMILIN1, BAX, SDHB, PTBP1, LMNB2, STX8, LYPLA2, KIF5B, ATP6V1B1, RBBP4, UBE2N, LRG1, CTSG, ABHD14B, COL18A1, GNL1, PCYOX1, NUCB1, ACLY, CYC1, COQ8A, NHLRC2, H1-4, RPL38, SUMF2, TGFBI, PNP, TNS2, PLEC, SF3B3, UTP11, ARL6IP5, CIRBP, COMMD3, H1-2, UBQLN4, TST, MOGS, GSTP1, LSM3, CKM, GMPPA, CAND1, APEH, SORBS1, IDH3B, C3, DLD, TRIM28, ESD, HSPA9, LMOD1, DNPEP, RHOC, NSD1, PNPO, EIF4B, HSD17B10, RDX, CSTB, LARS1, EIF2A, GSTK1, PLIN3, RMDN3, SCCPDH, FNTA, PAFAH1B3, HNRNPU, KIF2A, APOA2, TPMT, HSD17B12, SNRPE, CTBP1, PABPC1, NPC2, PSMC2, AZGP1, HNRNPA1, BLMH, SNX3, AK2, CFL1, MTDH, PRPSAP2, RAP1A, FAH, SSRP1, LRATD2, ASMTL, LRRC59, EIF3I, C2, SECISBP2, XPO7, GBP2, ENOPH1, NHERF2, NUBP1, CALU, BCL2L13, HEXA, PRELP, RABL6, GORASP2, NANS, WASF2, BRSK2, ABCF1, APOE, PRDX3, HSPA1L, IMPA1, LRPPRC, RRBP1, MTX1, VWF, PPT1, POTEF, SSB, VDAC3, BGN, ACTB, UTRN, G6PD, CCS, FBN2, ALDH4A1, ATP2B4, RTN3, ADIRF, PDIA4, ATP2A1, RANBP1, U2SURP, NUDT21, ENDOD1, RBMX, PLCG2, PHPT1, H2AC21, DNMBP, GNPDA1, SCRIB, RPL3, RPS4Y1, HSP90AA1, ARPC3, IGLL5, RPL28, CDH13, PTGDS, SYNCRIP, LSM7, ANXA13, C1S, MAOB, PDPR, THY1, PAICS, TMX4, AOC3, NES, ECI1, BCAT2, PLG, DDX46, AIMP2, MYPN, DDAH1, NRBP1, G3BP1, PRKAG1, DHX15, CNOT12, MYO1E, LAP3, PRKAR1A, METAP2, HAGH, ARF6, PARPBP, PTBP2, HNRNPAB, PPP5C, PSMD11, RPA1, CES1, ATP6V1H, ECM1, CRIP2, FPGT, PEBP1, ARL8B, CORO7, CA2, CRYL1, NAXE, PSMA5, MYL6, CCDC6, GCN1, SQSTM1, RAB11FIP1, GNG12, FKBP2, CCDC88C, SH3BGRL2, PSMC1, RABGGTB, ACO2, MRC2, MYO1D, PKLR, LGALS3, LYZ, HMGB3, DCTN1, OSTF1, PPIA, ATP6V1F, TMT1A, DUT, TINAGL1, RPL15, F12, ACSL5, LTA4H, DRG1, KRT86, GSPT1, LSR, SNRPD2, TMX1, C8B, SKIC3, RPS10, ADISSP, PRDX2, APOC3, EEF1D, LMAN2, TBL1XR1, SH3BGRL, TSG101, SRP14, RPS19, DHRS4, HP1BP3, MAP1A, FERMT2, ACBD3, BIN1, TM9SF4, OTUB1, PPME1, SHMT2, TXNDC5, OSTC, SRPRA, EIF2S2, TUFM, ITGAX, PSMD10, SYNE3, FBLIM1, CAB39, NAGLU, ALDH18A1, NUDT5, JCHAIN, ARL8A, EIF3D, F2, RABEP1, APOOL, CLTC, SPTBN1, EZR, CDC42, FAU, YWHAG, RPL29, RPS28, HIBCH, LSM4, PTMS, NUP107, AIP, VWA1, VCAN, TUBB, HSPH1, CROCC, DST, LRRC47, IQGAP1, RELA, TM9SF3, NAXD, L1TD1, RBBP9, PTK7, OPTN, LDHB, PPP2CB, CC2D1A, PRPS1, FLNC, ORM2, IGBP1, PPP2CA, DAG1, MFN2, P4HB, RALA, ITGB2, ANXA5, CA1, PIK3C2A, LIMS1, EIF1B, CPT1A, ECH1, NOMO2, PSMD8, HYOU1, C4A, SEC16A, AP2A1, NOP58, HACL2, GALT, SF3B2, DMTN, GSR, SERPINC1, DDX1, MDH1, RNPEP, PPIB, CPSF6, GTF3C1, TOP2A, QNG1, NRAS, UPF1, PDHB, CTNNB1, TP53RK, NACA, LZTFL1, ARPC5L, PDCD5, PFN1, RAN, MAT2A, ARFIP1, CD55, PLP2, ATP1A3, APOC1, DDX19A, ELMO2, RAB6B, F9, AP3B1, CUTA, ATP2B1, PRDX4, DFFA, RFTN1, EIF2B2, CAVIN1, MRC1, ADK, KTN1, TPP2, CUL2, PARP9, ATP6V1G1, DNAJB1, CS, GPX3, SELENBP1, IDH3A, APOC2, SRSF2, NPEPPS, RASIP1, CSTF2, DDX42, DAB2, SNX6, PUF60, VAPB, EEF1A2, PBXIP1, RPLP2, WDR5, IQGAP2, SEC61A1, TMED10, ATIC, PTGES2, DMD, STAT5A, EIF2B3, NIBAN2, HNRNPR, FH, CRIP1, ERAP1, SAMD4B, CLIC1, RAB18, RPL9, DDRGK1, EMD, TMED5, TPT1, RPL6, IARS1, RPS27, SCRN1, ACADS, MXRA7, PSMF1, ATP6V1A, TUBA4A, DYNC1LI2, CD99, CFL2, SEC13, SND1, ERGIC1, COXFA4, MYO1C, REEP5, RBM14, ITGAV, CRK, HMMR, RPS27A, UFM1, MYL6B, SERPINA4, PNPT1, YWHAB, TUBA3C, STXBP5, BAG6, CD14, ACAT2, TIAL1, MRPS22, ANK2, RAD18, ARF3, CTNNA2, PEF1, FUBP1, HSPE1, TJP2, MTAP, ETFB, DEFA1, GLOD4, EIF3K, TBC1D15, TPD52L2, CSRP2, RPS11, FARSA, NCK1, MKI67, MRPL12, EIF4H, DPP3, DHX9, ADSL, COX6A2, CD44, PSMA7, ARHGDIA, GBP1, EEF1G, SUGT1, ACAD9, HK1, GAA, APPL1, TMED7, AASS, FXR1, AGFG1, PECAM1, KPNA6, ERH, DPYD, GFPT1, BCKDHA, UROD, MECP2, LASP1, PAIP1, GDI1, RETSAT, NDUFB10, GNAQ, TMED1, CRAT, MPO, ALB, STMN1, ARL1, DDX6, PSMB10, NDUFV1, CCDC136, NDUFS7, CTSZ, LCP1, FEZF2, ARPIN, AKR7A3, BKGD, PFDN6, RAD50, SH3BGRL3, PEPD, RARS1, PGK2, HBG1, UFL1, ACTR2, EML1, TIMM13, ATP5F1D, COPS3, TSN, CYRIB, NHERF1, GLIPR2, STAM, BLTP1, HSPA8, MSN, ERLIN2, ADSS2, ESYT2, CKAP5, COG4, SNX2, ABTB3, H6PD, SRSF3, VPS4B, WDFY1, IDH2, NDUFA10, CLPB, GNA11, ELN, FBL, SIGLEC16, MGST2, NEXN, RHOG, PSMD14, PKM, PURA, SMG1, PSMC5, SRSF4, RPS7, RALY, RPS5, EIF3M, MPDZ, NDUFA8, MTPN, YWHAH, DPYSL4, PKN2, RAE1, NNT, CTTN, GMFB, GSPT2, SERPINB6, DNAJC13, CHMP6, EXOC7, HNRNPK, KLKB1, LYPLA1, DNM3, SEPTIN3, H4C1, CALD1, S100A6, CDC42BPB, DYNC1H1, PHF5A, LRPAP1, PXN, KANK2, VAMP2, ANO6, ITGB1, TSLIG3B, RHOA, TPM4, UBE4A, PLXND1, MICALL2, PYM1, A1BG, NECAP2, C6, HLA-DRA, CNN1, SSBP1, AIFM1, VDAC1, ACADSB, BCLAF1, NPNT, PGLYRP2, MT-CO2, NME1, PRPF19, PSMD1, TUBA8, CAPZA1, ELOB, SWAP70, PRXL2A, IARS2, ARHGEF12, ANXA7, CD70, YKT6, OXCT1, SEMA7A, PSMD2, LSM6, PITPNA, HBD, ARF5, CHIC2, TMEM205, ACSF2, XPNPEP1, FAHD2A, COL3A1, STT3A, TWF2, ESYT1, GPD2, OGN, GMPPB, GNAI3, BPGM, MYH1, RAB5C, LMCD1, RILP, CCT8, RPS15A, GART, GLRX, QKI, GLO1, NONO, RAB1B, ICAM1, EIF3F, TMEM43, CD33, CAV1, ARHGAP17, PLEKHO2, HNRNPA3, NUCB2, DBN1, DSG2, PDXDC1, MYDGF, CAT, SEC23IP, USP15, SERPINB1, TNXB, RPS18, MPST, ENSA, ANXA1, PRKDC, LGALS1, ATG7, COX7A2, EIF2S1, PLXNB2, KLC1, TALDO1, FERMT1, ECHDC1, TBXAS1, GYG1, RYR2, NT5E, IPO7, SEC31A, F13A1, LSP1, USP9X, TXNDC17, SRRM2, GPX4, RTCB, PSME2, NKTR, RPL27, XRCC6, HMGB2, PARN, TCP1, CFH, NTPCR, SEC23B, C4B, CNP, NSFL1C, CCT2, EHD4, RDH11, BASP1, NMT2, AP3D1, SRSF10, PRPF8, APCS, LNPEP, GLRX3, HNRNPLL, NAPA, CDK5RAP3, ASPN, TRIM4, PSMD4, ENTPD1, TF, DYNC1LI1, RCC2, BSG, DCXR, TMSB4X, HDLBP, ALAD, POLR2B, PPL, LUC7L3, DDAH2, ALDH1A1, POGLUT3, RAB2A, LXN, AP2M1, GSN, PAFAH1B2, ACACB, PRRC1, ITPR2, SCP2, DDX41, SERPINB8, AKR7A2, NDUFA13, GNA13, VPS26B, NARS1, RPGRIP1L, YWHAQ, EIF4G1, NDUFS1, PCK2, CNOT3, MANF, RTTN, PYCARD, NAGA, HBA1, UBA1, XPO1, SLC4A1, SRSF7, ABHD16A, KRT19, PICALM, HAPLN1, CFI, ADAR, HSP90AB1, NCKAP1, NDUFAF3, PPP3R1, C1R, CCT3, SCG3, KRT6A, DNAJA2, PTGIS, COPE, AKR1C3, ATP6V0A1, NUMBL, CLEC2L, SLK, SNRPA1, KRT18, C8A, PDCD4, RAB1A, RDH13, ARPC1B, PPA1, HSDL2, MCAM, HNRNPDL, STAT3, RPL36A, ALDH7A1, MMUT, NMT1, NDUFS5, HACD3, TIMM50, TXNRD1, APOA4, HSPD1, C4BPA, HSD17B11, LAMA5, CAP1, CMBL, LAMTOR3, S100A16, KGD4, CYBRD1, VAT1, PSAP, FKBP3, FBN1, CAPG, RANBP3, MAP2K2, NUMA1, WDR82, RAB14, MAP2K3, SARNP, DNM1L, HDAC2, NDUFS4, RECQL, TMOD1, CSE1L, LUM, EHD3, ITGB3, PUDP, FLOT2, LTF, EIF4A2, TSNAX, ATP5ME, COL4A1, PPIF, S100A10, HINT1, ALDOC, BCAM, RNF213, WDR1, C1QBP, FER, AFM, GATD3, TAGLN2, NNMT, PGLS, PDLIM4, PGRMC1, ELAVL1, NIT1, FHL1, FBLN2, AP2B1, ANP32A, PSMC4, RAI14, CSNK2B, LAMP1, TLN1, RPS24, GALM, MYLK, KBTBD3, MYOF, SFXN3, GLS, RPL31, ATP5F1B, ATP6V1B2, CARHSP1, DHRS7, AGO1, NDUFS2, PREP, AHSG, PSMA6, RPS12, GFUS, RPS2, NDUFAB1, DPT, COPS8, NIF3L1, CPNE1, CAMK2D, CCT6A, COL4A3, NUP214, RPS26, USP14, REXO2, CPQ, AP3M1, TARS1, LDHA, PARVB, ALCAM, ROCK2, GCLC, PGM3, GCA, KPNB1, AHSA1, H1-10, FARSB, DARS2, FSCN1, RIC8A, ENO2, RPGR, GMPR2, PPP1R2, ALDH1A3, TNPO1, RPL10A, LMNA, PSMB6, SMC1A, SF3A1, IDH3G, KRT8, PCCA, AGK, HNRNPH3, YARS1, MYH9, HDGFL2, CDS2, RAB8B, PDLIM7, SRM, ANXA11, ACP1, FECH, DCTN4, C7, FDXR, VASP, TTC38, F11R, PPM1B, FBP1, DSTN, CCDC124, ECPAS, VPS36, LAMTOR2, SERPINA1, TUBB8, AKR1A1, FABP5, VPS26A, FAM3C, CFHR1, AK5, KRT1, PRKAR2A, ACIN1, RAB11B, SUN1, NUDC, LETM1, BROX, USO1, RPN1, TNC, FKBP4, CD163, FLII, AIDA, ALDH5A1, LPA, CHD4, RNF20, UBR4, EPS15L1, CSNK2A1, SLC75A1, RNASET2, DDX55, APOB, SPAG9, IAH1, PRMT5, PTPN11, DSP, NDRG1, NACA2, KIF1C, PSMB2, UBA2, PDE4DIP, NUCLEOLIN, EHHADH, MTCH1, LZIC, RPS17, TFG, PPA2, CHID1, ACACA, SYNPO, NUBP2, HEBP1, RRAS2, ASS1, IFI16, MGST1, RPS21, MVP, CPPED1, TIMM8A
